Paper: PMC8960856
Gene lists read by software from the paper's tables and supplementary files (Rummagene). Names were converted to human gene symbols, whatever the organism studied; row order is not kept.

Column: fendo-13-819056.nxml--mir-324-3p
Caption: found for more than 3 times as target genes of those 5 miRNAs ( **Table 4**)  Predicted target genes of miRNAs involved in Wnt signaling pathwayWNT10BLRP6CXXC4CSNK2A1GSK3BCSNK1A1LFZD1WNT5APLCB1PRKCA
Genes (5): WNT8B FZD2 CSNK1E DVL1 RAC3

Column: fendo-13-819056.nxml--mir-776-3p
Caption: found for more than 3 times as target genes of those 5 miRNAs ( **Table 4**)  Predicted target genes of miRNAs involved in Wnt signaling pathwayWNT10BLRP6CXXC4CSNK2A1GSK3BCSNK1A1LFZD1WNT5APLCB1PRKCA
Genes (7): PRKCA VANGL1 NFATC2 WNT5B SENP2 FZD10 WNT10A

Column: fendo-13-819056.nxml--mir-1247-5p
Caption: found for more than 3 times as target genes of those 5 miRNAs ( **Table 4**)  Predicted target genes of miRNAs involved in Wnt signaling pathwayWNT10BLRP6CXXC4CSNK2A1GSK3BCSNK1A1LFZD1WNT5APLCB1PRKCA
Genes (6): CSNK2A2 RND1 APC2 WNT9B DVL3 MYCBP2

Column: fendo-13-819056.nxml--mir-330-5p
Caption: found for more than 3 times as target genes of those 5 miRNAs ( **Table 4**)  Predicted target genes of miRNAs involved in Wnt signaling pathwayWNT10BLRP6CXXC4CSNK2A1GSK3BCSNK1A1LFZD1WNT5APLCB1PRKCA
Genes (8): DVL3 FZD4 PPP3CB DVL1 WNT2B APC2 BTRC PRKACA

Column: fendo-13-819056.nxml--mir-3124-3p
Caption: found for more than 3 times as target genes of those 5 miRNAs ( **Table 4**)  Predicted target genes of miRNAs involved in Wnt signaling pathwayWNT10BLRP6CXXC4CSNK2A1GSK3BCSNK1A1LFZD1WNT5APLCB1PRKCA
Genes (10): CXXC4 WNT5A PLCB1 GSK3B PRKCA CSNK2A1 WNT10B CSNK1A1L FZD1 LRP6
